Source: Rummagene, which extracts columns of genes from supplementary tables. Genes are given as human symbols even where the study used another organism, and not in the table's order.

Genes (25): AK2 ASCL1 CD200R1 CSMD1 DDX1 DISC1 EDN1 GAP43 GATA3 HM13 KCNQ3 L3MBTL2 LRATD1 MYRIP PIGM PITX2 PKP2 RASD2 RIPOR2 SLC35B3 SV2B TOX2 TRPC7 TSGA10 ZCWPW2
Column: NIHMS859114-supplement-1.docx-5-Supplementary_Table_6_Loci_with_Suggestive_Evidence_of_Modifying_the_Thiazide-SNP_Interaction_Effect_on_QRS_Interval
Caption: 78,199 participants: European descent (51,601), African American (11,482), and Hispanic/Latino (15,116) participants (Table 1, **Supplementary Text**)

Genes (20): AP4E1 ASH1L DCC DPP10 ECEL1 FZD8 GALNT13 IMPG1 KCNIP4 LAMA4 LCA5 LCLAT1 NELL1 NFKBIZ SEL1L SH3BGRL2 SMARCA2 TEDDM1 TGFBR2 ZNF385D
Column: NIHMS859114-supplement-1.docx-6-Supplementary_Table_7_Loci_with_Suggestive_Evidence_of_Modifying_the_Thiazide-SNP_Interaction_Effect_on_JT_Interval
Caption: 78,199 participants: European descent (51,601), African American (11,482), and Hispanic/Latino (15,116) participants (Table 1, **Supplementary Text**)

Genes (7): ADCY8 ADGRB3 AK2 CDH13 GALNT13 PIK3R6 PREX1
Column: nihms859114.nxml--Locus
Caption: loci had a suggestive evidence of thiazide-SNP interaction after meta-analyzing QRS and JT results (**Table 3**)  Loci with Suggestive Evidence Modifying the Effect of Thiazide on QRS and JT Intervals After Cross-Phenotype Meta-AnalysisQRSEuropean DescentPIK3R6African AmericanADGRB3ADCY8PREX1CDH13Hispanic/LatinoAK2ASS1P14GALNT13

Paper: PMC5773415
